Paper: PMC8456780 (part 7 of 10)
Gene lists read by software from the paper's tables and supplementary files (Rummagene). Names were converted to human gene symbols, whatever the organism studied; row order is not kept.

Column: mmc4.xlsx-Supplemental_Table3-Unnamed_13
Caption: 1B. The y axis represents a curated list of hematopoietic lineage-specific gene sets (see **Table S3**)  Table S3. Gene sets from previous studies relevant to hematopoiesis, related to Figure 1
Genes (66): ACP5, AHSP, ALOX5AP, ARHGAP45, AURKB, BLNK, CD7, CDK9, CEBPD, CHST15, CLEC9A, COBLL1, CSF3R, CTSW, CXCR4, DAAM1, DHRS9, ENHO, FABP1, FERMT3, FKBP4, GAS7, GIMAP7, GPX3, GYG2, GYPA, HEMGN, HLA-DQA2, HLA-DRB5, IGFBP2, IL4I1, ITGA2B, KIAA0930, KLF1, LCK, LGALS9, LIMCH1, LMNA, MCM6, MNDA, MPO, NIBAN2, NME1, NPC2, NR3C1, NUF2, NUSAP1, PIK3IP1, PLCH1, RAC2, RAPGEF4, RASD1, RCSD1, RETN, RNASE2, RPS4X, S100A16, SACK1F, SLC40A1, SOD2, TFRC, TLR10, TPSB2, TUBB, VPREB3, ZNF414

Column: mmc4.xlsx-Supplemental_Table3-Unnamed_14
Caption: 1B. The y axis represents a curated list of hematopoietic lineage-specific gene sets (see **Table S3**)  Table S3. Gene sets from previous studies relevant to hematopoiesis, related to Figure 1
Genes (63): ACSM3, AKAP12, AMBP, APOC1, AURKA, CALM1, CDCA7, CKS1B, CLEC14A, COTL1, CPVL, CSTA, CTSG, DGKG, DHRS9, DLC1, DYNLT5, EBF1, ECM1, EPX, FBXO7, FCGR3A, FNDC3B, GABRE, GYPA, GYPB, HDC, HMGA1, IGLL5, IL3RA, IL4, KCNK17, KIT, KLRC1, LGALS3, LY86, MECOM, MPIG6B, MS4A3, MS4A7, MYL9, MZB1, NCOR2, NIBAN3, NT5E, OR11H2, PDLIM1, RBPMS, RGL4, RRM2, SACK1F, SELENBP1, SETBP1, SF3A2, SKAP1, SRGN, TNFRSF25, TNFRSF4, TOP2A, TPSB2, TYROBP, VCL, VPREB1

Column: mmc4.xlsx-Supplemental_Table3-Unnamed_15
Caption: 1B. The y axis represents a curated list of hematopoietic lineage-specific gene sets (see **Table S3**)  Table S3. Gene sets from previous studies relevant to hematopoiesis, related to Figure 1
Genes (68): ABCB1, ABHD17C, ACTA2, AIRE, ALDH1A1, AOAH, BAZ1A, CACNB3, CALR, CCR7, CENPA, CFD, CR1, CSF1R, CST7, CXCR4, DHRS9, DIO3, DTL, EPCAM, EREG, ETS1, H1-2, HBA1, HBE1, HCRTR2, HEMGN, HLA-DRA, HOXA9, IFITM3, IL5RA, ITGA10, JAML, JCAD, KCNE3, KCNH2, KLHL31, LAT, LAT2, LCK, LGALS2, MKI67, MNDA, MORC4, MPST, NOSIP, NPM1, NUSAP1, PCNA, PLAUR, PLP2, POU2AF1, PRKG1, PTPRS, RBP4, RHAG, RNF180, SERPINB10, SLC39A3, SMIM24, SPIB, SPTA1, STX4, THRB, TIMD4, TNFRSF25, TSPOAP1, VCAN

Column: mmc4.xlsx-Supplemental_Table3-Unnamed_16
Caption: 1B. The y axis represents a curated list of hematopoietic lineage-specific gene sets (see **Table S3**)  Table S3. Gene sets from previous studies relevant to hematopoiesis, related to Figure 1
Genes (64): ACTB, AFDN, BAALC, C12orf75, CA2, CCR3, CD63, CD68, CD82, CENPM, CSF1R, CSF2RB, CXADR, DOCK1, EEF1B2, EPX, F13A1, FAM178B, FCMR, FNBP1L, GATA2, GBP2, GIMAP7, GMPR, HAL, HEMGN, HERPUD1, HOMER3, IGF2, KBTBD11, KEL, LIN7A, LYZ, MCM7, MME, MT1E, MTURN, MYO10, MYO16, NUCB2, PDLIM1, PIMREG, PLD4, PRIM1, PTAFR, RAI14, RNASE6, S100A10, S100A6, SIGLEC6, SNCA, SNX3, SOCS2, SRM, SYNGR1, TFR2, TLR7, TM4SF1, TMPO, TPSAB1, TUBA1B, UBE2G1, XCL2, ZBTB16

Column: mmc4.xlsx-Supplemental_Table3-Unnamed_17
Caption: 1B. The y axis represents a curated list of hematopoietic lineage-specific gene sets (see **Table S3**)  Table S3. Gene sets from previous studies relevant to hematopoiesis, related to Figure 1
Genes (65): ACTG1, ADAM8, APEX1, APOH, ATP13A4, BIRC5, C1orf54, CA1, CALCRL, CCR4, CD22, CD27, CD63, CD69, CDCA5, CENPF, CFD, CLEC9A, COL1A1, CRHBP, CSF2RA, ECE1, ERC2, FAM178B, FANCD2, FCRLA, FOS, GNG11, H4C3, HGF, HLA-DMA, HMGN2, HSF5, ILK, KEL, LHPP, LZTFL1, MPO, MS4A2, NME1, NMU, NPM1, NPR2, NUSAP1, P2RY14, PLAG1, PLAUR, PMAIP1, PRDX2, PTPRJ, RGS18, RNASE1, RNASE6, RPS6KA4, S100A4, SAMHD1, SLC18A2, SNCA, SPARC, TLR2, TMIGD2, TPH1, TSPO, UHRF1, UROD

Column: mmc4.xlsx-Supplemental_Table3-Unnamed_18
Caption: 1B. The y axis represents a curated list of hematopoietic lineage-specific gene sets (see **Table S3**)  Table S3. Gene sets from previous studies relevant to hematopoiesis, related to Figure 1
Genes (66): ABCC4, ADAM19, ADAM9, ADGRG1, ALOX5, ANKRD18A, ANXA1, ANXA2, APOBEC3B, AZU1, BAHCC1, BPGM, CA2, CD74, CENPA, CENPF, CENPU, CETP, CHST1, CRHBP, CXCL3, CYP2C8, DNTT, FAM76B, FAM89A, GAS2L3, GSDME, HHAT, HLA-DMB, IDO1, IL1RN, IL7R, KDR, KLF1, KRT1, LDHB, LIG1, LTB, MMP2, MNDA, MS4A6A, MT2A, NREP, OLR1, OXLD1, PHGDH, PPP1R14A, PRF1, PRMT9, RAB44, RAG1, S100A11, SIGLEC8, SLC4A1, SNRPD1, SPIB, STOM, TACC3, TM9SF3, TMEM14C, TPM1, TYROBP, ULK2, VIP, VPREB3, VWF

Column: mmc4.xlsx-Supplemental_Table3-Unnamed_19
Caption: 1B. The y axis represents a curated list of hematopoietic lineage-specific gene sets (see **Table S3**)  Table S3. Gene sets from previous studies relevant to hematopoiesis, related to Figure 1
Genes (67): ADORA2A, APOC1, ARPC5, BLVRB, CALR, CAVIN2, CD1C, CD48, CD7, CD9, CRHBP, CSF1, CSF2RB, DDIAS, DDIT4, FABP2, FAM89A, FEN1, FERMT3, FGB, FKBP4, FOLR2, FTL, GAB3, HELLS, HERPUD1, HGF, HMBS, HTR1B, IL3RA, IRF8, ITGA4, ITM2A, KLRB1, LGALS3, LYVE1, MGST3, MKI67, MRPL52, MS4A2, NEIL1, NIBAN3, NPY, NR4A3, OTULINL, PALLD, PIMREG, PPARGC1A, PPP6R2, PRAM1, PRG2, PRKCD, RAPGEF1, REXO2, SDF2L1, SOD2, SPOCK2, ST14, STEAP3, STXBP2, TCF7, TSPOAP1, TUBB, TUBB4B, UGCG, UMODL1, VIM

Column: mmc4.xlsx-Supplemental_Table3-Unnamed_20
Caption: 1B. The y axis represents a curated list of hematopoietic lineage-specific gene sets (see **Table S3**)  Table S3. Gene sets from previous studies relevant to hematopoiesis, related to Figure 1
Genes (63): ADRA2A, AGER, ALPL, AMHR2, BPGM, CALD1, CAPG, CCL4L2, CCNA2, CD34, CD9, CDCA2, CKB, CST7, CYBA, EFNB2, EID2B, FADS3, FBXW7, FCGR3A, GYPB, GZMM, H4C3, HLA-DQA2, HLA-DRB1, HMGN2, IL7R, KIT, KLHL25, LEF1, MINPP1, MNDA, MPC2, MS4A2, MS4A6A, MTSS1, MYO16, MYO1D, NTRK1, NTSR1, NUP214, PFKFB2, PRKCE, PTMA, PXDN, RFC2, RNASE2, RNASE6, RPL10A, RUBCNL, SLC25A37, SMAD5, SMC4, SMIM14, TCIM, TFR2, TLCD4, TP53I13, TPSAB1, TPSD1, TUBA1B, TUBB, VTN

Column: mmc4.xlsx-Supplemental_Table3-Unnamed_21
Caption: 1B. The y axis represents a curated list of hematopoietic lineage-specific gene sets (see **Table S3**)  Table S3. Gene sets from previous studies relevant to hematopoiesis, related to Figure 1
Genes (67): ACTN1, ADGRG6, AGTRAP, AIF1, ALOX12, ANK1, ATP5MC1, ATP7B, BAIAP2, BCL2A1, BLVRB, CAPG, CCNB2, CD36, CD83, CDKN3, CEBPA, CKB, CMTM2, CNTNAP2, COLEC10, CR1, DCK, ENAH, HBE1, HGF, HLA-DRB5, IFITM1, IL2RG, IL33R, IMPDH1, ISG20, JCHAIN, KBTBD11, LAPTM4B, LAT2, LMO4, LTBP1, MINPP1, MPO, MYL12A, NAPRT, NCF4, NUCLEOLIN, NUP133, PLPP3, PTPRC, PTPRS, PVRIG, RASSF4, RGS10, RNASEH2B, RNASET2, RPA2, RPL3, SELENBP1, SELENOP, SERPINB1, SLC2A4RG, SLC4A1, SRD5A3, TCF4, TCL1A, TF, TPSAB1, TYRO3, UROD

Column: mmc4.xlsx-Supplemental_Table3-Unnamed_22
Caption: 1B. The y axis represents a curated list of hematopoietic lineage-specific gene sets (see **Table S3**)  Table S3. Gene sets from previous studies relevant to hematopoiesis, related to Figure 1
Genes (66): ADGRG6, AIFM3, ARID5B, ATP5IF1, BATF3, BLVRB, CAP1, CCR7, CD24, CD247, CD59, CD63, CHAC2, CKAP2L, CNRIP1, CSTA, CXCL12, DAG1, DMKN, EIF3E, EIF5A, EPCAM, FCGR1A, FCRLA, HBA2, HBQ1, HMGB1, HPGD, IGLL1, IKBKE, IL2RB, KCNK17, KIF20A, LAPTM5, LGALS1, LGALSL, MCM4, MEAF6, MKI67, MS4A4A, MT1X, MYL4, NASP, OR13C2, OTUB2, PBK, PDZD8, PLAC8, PLPPR3, PRCP, PSAP, PTPRF, RAB32, RETN, RIN2, S100A11, SAT1, SRD5A1, TLN1, TMCC2, TNFSF10, TPSAB1, UBE2C, UGCG, ZFP36, ZFP36L1

Column: mmc4.xlsx-Supplemental_Table3-Unnamed_23
Caption: 1B. The y axis represents a curated list of hematopoietic lineage-specific gene sets (see **Table S3**)  Table S3. Gene sets from previous studies relevant to hematopoiesis, related to Figure 1
Genes (60): AIRE, AKR1C1, APOC1, APOC2, BLVRB, CAPG, CAVIN2, CD2, CD69, CD79A, CDH1, CDK4, CFH, CHST15, CKAP2, COBLL1, CPA3, CSF2RB, CTNNBL1, CXCR4, EGFL7, FAAH, FCGRT, GYPC, HMGB2, HPN, IL17F, IL3RA, IL7, KLRD1, LILRA4, LPO, MDH1B, MDK, MKI67, MORC4, MZB1, NIBAN3, NTRK1, OTULINL, PLIN2, RAD51AP1, RAG2, RGS18, RNASE2, RNASE3, S100A6, SCMH1, SEL1L3, SLC25A39, ST6GAL2, SYP, TAP1, TKT, TMSB4X, TPPP3, TPSAB1, TYMP, TYROBP, ZBTB44

Column: mmc4.xlsx-Supplemental_Table3-Unnamed_24
Caption: 1B. The y axis represents a curated list of hematopoietic lineage-specific gene sets (see **Table S3**)  Table S3. Gene sets from previous studies relevant to hematopoiesis, related to Figure 1
Genes (64): ACE, ADA, AK1, ALDH1A1, AURKB, C1QA, CAPG, CASP3, CAV1, CD79A, CENPF, CFD, CLC, CNRIP1, CSF3R, CST3, CTSD, CXCL14, DUT, EPX, FGG, FOXO1, GATA1, GMNN, GP1BA, GZMK, HLA-DMA, HLA-DPB1, IL2RG, ITGB3, KBTBD11, KCNE5, KLF1, LGALS1, LTC4S, MFAP4, MKI67, MMRN1, MPO, NDC80, NPM1, NUS1, PIMREG, PLBD1, POU6F1, PRKAR2B, PROM1, PTMA, S100A11, SAMHD1, SLA, SLC18A2, SLC25A39, SLC4A7, SLC68A1, SLPI, SPTAN1, STAB1, TGM2, TLR2, TMEM14B, TNF, TPX2, VIP

Column: mmc4.xlsx-Supplemental_Table3-Unnamed_25
Caption: 1B. The y axis represents a curated list of hematopoietic lineage-specific gene sets (see **Table S3**)  Table S3. Gene sets from previous studies relevant to hematopoiesis, related to Figure 1
Genes (62): ADAM28, ADM, ALDH3B1, BIRC3, BUB1, CCL20, CD40, CDH1, CDK6, CMTM8, CSF3R, CTSG, DEPDC1, DIAPH1, EIF5A, EPCAM, ETS1, F13A1, FOSL2, GP1BA, ID2, ITM2C, KRT18, LEF1, LSP1, LTC4S, MAFB, MS4A6A, MT1F, MZB1, PAXBP1, PDE9A, PKM, PLPPR3, PRR11, PTRH1, RAG2, RANBP1, RAP1B, RNASE3, RPL7, S100A11, S100A4, SELENBP1, SELL, SH2D3C, SLC2A1, SMIM1, SNAP25, SPTBN2, TCF7, TMSB10, TOP2A, TOX2, TPM1, TRPV1, TTC7A, TUBB2A, UBAC1, UHRF1, VAMP8, WDR76

Column: mmc4.xlsx-Supplemental_Table3-Unnamed_26
Caption: 1B. The y axis represents a curated list of hematopoietic lineage-specific gene sets (see **Table S3**)  Table S3. Gene sets from previous studies relevant to hematopoiesis, related to Figure 1
Genes (65): ADD2, ALDOC, ALOX15, ALOX5AP, APOB, BTLA, C1QBP, CCL22, CD163, CD3D, CD7, CD96, CDC45, CEBPA, CLEC7A, COL6A2, CPA3, CTSL, CTSS, DLGAP5, DNASE1L3, DUSP4, EBF1, EPB42, EXOSC8, FCER2, FCGR1A, FECH, FLT3, GIMAP4, HMGB2, IL4, JAML, KIF11, LYST, MID1, MS4A6A, NCDN, NCF1, NECAB1, NIBAN2, NUDT17, PCGF5, PIGZ, PKLR, PLEKHG1, PNMT, PSTPIP2, PTGS1, RAP1A, RHOB, RNASE2, RPS14, RPS18, RRM2, SLBP, SORBS2, SPINK2, SRGN, STAB2, TGFB1, TIMP1, TMEM14C, TPT1, UBE2C

Column: mmc4.xlsx-Supplemental_Table3-Unnamed_27
Caption: 1B. The y axis represents a curated list of hematopoietic lineage-specific gene sets (see **Table S3**)  Table S3. Gene sets from previous studies relevant to hematopoiesis, related to Figure 1
Genes (65): ABCC4, AGT, ALOX5, AMMECR1, ANP32E, ATP6V1B2, CCND3, CCNE2, CD163, CD3E, CKS1B, CLNK, CXCR2, CYSLTR1, DEPDC1B, DNM3, DRAP1, EPB42, EPOR, F2R, FGD2, FOXO1, GFI1B, GSTA4, GTSE1, H1-4, IGFBP7, LGALS1, LPO, LY86, MACROH2A1, MARCKSL1, MARCO, MIA2, MPC2, MS4A3, MYORG, NFKBIA, NME4, OAT, P2RY8, PRDM16, PRRT4, PRTN3, PSAP, PYCARD, RALGPS2, S100A10, SCN3A, SERPINF1, SH2D1A, SHD, SLC24A3, SLC45A3, SPAG17, STXBP5, TAOK3, THY1, TMEM14B, TPCN1, TREML1, TSC22D3, TSPO, UCK2, UPP1

Column: mmc4.xlsx-Supplemental_Table3-Unnamed_28
Caption: 1B. The y axis represents a curated list of hematopoietic lineage-specific gene sets (see **Table S3**)  Table S3. Gene sets from previous studies relevant to hematopoiesis, related to Figure 1
Genes (61): ACAT2, ACOT4, ALOX5AP, APOM, ASPN, C1orf162, CCL3, CCL4L2, CD244, CD63, CDK1, CPNE3, CTSL, CXCL8, CYBB, EBF1, FBXL13, FXYD2, FYB1, GAB1, GATA1, H1-3, H2AZ1, H4C3, HEMGN, HMMR, IL17RA, IL1B, KBTBD11, KLF1, MFAP4, MLLT3, NKAPL, NPC2, NPM2, NUCLEOLIN, OSBPL3, PLXDC2, PTPRCAP, RAB27B, RHOU, RPS3A, SELENBP1, SELPLG, SERPINB10, SGPP1, SLC2A1, SLC45A3, SMIM24, SSB, STAT4, SYT2, TAL1, TAMALIN, TFR2, TNNI2, TUBB4B, UBR7, VIM, VWF, ZNF331

Column: mmc4.xlsx-Supplemental_Table3-Unnamed_29
Caption: 1B. The y axis represents a curated list of hematopoietic lineage-specific gene sets (see **Table S3**)  Table S3. Gene sets from previous studies relevant to hematopoiesis, related to Figure 1
Genes (61): ANXA2, APOC1, ARSG, BAG3, BTG1, C1QB, C1QTNF4, CALR, CAMK1D, CD247, CD36, CD52, CD63, COL1A2, CORO2A, CYFIP2, CYTH4, DOK3, FAM107B, FGA, FGL2, GATA2, GBGT1, GGTA1, GNAI2, GPR183, GPT, GRAP2, GTSE1, GZMH, HLA-E, JAML, KCNH2, KCNIP2, KNSTRN, LCN6, LDLR, LIPA, MAP3K8, MPO, NAMPT, PA2G4, PDLIM1, POLD3, RAN, RAP1B, RBPMS2, RIMS3, RPS14, SASH3, SEC61B, SLC22A15, SNX25, TAL1, TCF4, TMCC3, TPM1, TYMS, UMODL1, UROD, VSIG4

Column: mmc4.xlsx-Supplemental_Table3-Unnamed_30
Caption: 1B. The y axis represents a curated list of hematopoietic lineage-specific gene sets (see **Table S3**)  Table S3. Gene sets from previous studies relevant to hematopoiesis, related to Figure 1
Genes (62): ACADS, AIF1, ANXA1, APOE, ARL4A, ASPM, AURKB, C1QC, CAV2, CCL4, CD22, CD79B, CLNK, CREG1, CST3, CSTA, CTNNBL1, CXADR, DLC1, ELOVL6, EVL, FCN2, H1-10, HCST, HES6, HNRNPA1, ICMT, IFITM2, IFITM3, KIF20B, KPNA2, LAPTM5, LDLRAD4, LMF2, LSP1, MCL1, MPIG6B, MPL, MSH2, MT-ND1, MYBL2, NFKBIA, NLRP12, P2RY6, P4HA2, PTAFR, RCSD1, RFESD, RGS18, RPS19, S100A4, SCT, SERPINB1, SLC35F6, SLIRP, SP140, TLCD4, TMEM200A, TTLL7, TUBA1C, VCAM1, ZNF532

Column: mmc4.xlsx-Supplemental_Table3-Unnamed_31
Caption: 1B. The y axis represents a curated list of hematopoietic lineage-specific gene sets (see **Table S3**)  Table S3. Gene sets from previous studies relevant to hematopoiesis, related to Figure 1
Genes (61): ABCG4, ACY3, ALAD, ANXA11, AQP3, ARHGAP4, ATAD2, ATP10D, ATP5F1A, BACE2, CALHM6, CD200R1, CD36, CD48, CD83, CDKN1A, CDKN2D, CEBPD, CLEC2D, CLIC3, CLU, CRYM, CTSB, CTSW, FECH, GATA1, GYPC, HES1, HJURP, IFIT1, IL6R, KLHL31, LCN10, LSP1, LYST, MAPK10, MCM3, MPEG1, NFKBIA, NLRP6, NTAN1, OLFML3, PA2G4, PKM, PLD3, PRDX1, PRKCZ, PTMA, RAB31, RGS2, RUBCNL, SELL, SH3TC1, SMC4, SNRNP70, SNRPD1, SSR4, TFRC, TRIM14, TROAP, TRPC6

Column: mmc4.xlsx-Supplemental_Table3-Unnamed_32
Caption: 1B. The y axis represents a curated list of hematopoietic lineage-specific gene sets (see **Table S3**)  Table S3. Gene sets from previous studies relevant to hematopoiesis, related to Figure 1
Genes (64): ANXA2, ARRDC1, BLOC1S1, C1QBP, CCL2, CD247, CD5L, CD72, CDCA3, CNRIP1, CSF3R, CYFIP2, CYTIP, DCTPP1, DHRS11, DNTT, ECM1, ENO1, FN1, GPC3, HES1, IFI30, KCNAB2, KIF2C, LAPTM4A, LILRB5, LRRC70, LSP1, LTB, LYZ, MGST3, MNDA, MTUS1, MYLK, OR5AP2, P2RX5, PCLAF, PIK3AP1, PLBD1, PLEK, PRC1, PRRT4, PSMB9, PTGDR, RAD51, RGS2, RPL7A, RPLP1, S100A6, SIGLEC5, SLAMF7, SLC25A39, SLC6A9, SLC9A9, STMN1, TIFAB, TIMP3, TNFRSF8, TOP2A, TST, URI1, UROD, VCAN, ZWINT

Column: mmc4.xlsx-Supplemental_Table3-Unnamed_33
Caption: 1B. The y axis represents a curated list of hematopoietic lineage-specific gene sets (see **Table S3**)  Table S3. Gene sets from previous studies relevant to hematopoiesis, related to Figure 1
Genes (36): ANXA6, ARHGDIB, B4GALT5, BATF3, BMP4, CCR7, CLEC11A, CYGB, DEGS2, DGCR6, DNM1L, EPB42, EPOR, HMGB2, IL7R, JPT1, KEL, KLRG1, LPIN1, LTB, MCEMP1, MS4A3, MT-ND6, MTMR11, MYCT1, PBX1, PIR, RAP1GAP2, RNF152, RRM2, SDF4, SERINC2, SYK, TNFRSF8, TOP2B, TRIM47

Column: mmc4.xlsx-Supplemental_Table3-Unnamed_34
Caption: 1B. The y axis represents a curated list of hematopoietic lineage-specific gene sets (see **Table S3**)  Table S3. Gene sets from previous studies relevant to hematopoiesis, related to Figure 1
Genes (35): A4GALT, ABCC3, ACP2, APOE, ARHGDIA, BIN1, BLNK, CAST, CD52, CD6, CDC20, CDC45, CDCA7, CEBPA, CORO1A, CXCR4, FASN, LMO4, LTBP1, MARCO, MECOM, MT-ND2, NDRG1, NEK2, PCED1B, PCLAF, RCAN1, RETN, RILP, RNASE6, S100A4, SLC45A4, SNX10, SYTL3, TAL1

Column: mmc4.xlsx-Supplemental_Table3-Unnamed_35
Caption: 1B. The y axis represents a curated list of hematopoietic lineage-specific gene sets (see **Table S3**)  Table S3. Gene sets from previous studies relevant to hematopoiesis, related to Figure 1
Genes (35): ALOX5AP, APOE, APP, BTD, C3AR1, CCR1, CDC6, CHAF1A, CKS2, CLEC5A, DDC, ESCO2, EXOSC4, FFAR2, GEMIN8, GUCY1B1, HOOK1, HRH2, IL3RA, LDLRAD4, LST1, LXN, LYPD6B, NRDC, P2RX5, P2RY2, PLEKHO1, RFESD, SATB1, SCML4, SCN9A, SLC2A5, TNFSF13B, TTK, WFS1

Column: mmc4.xlsx-Supplemental_Table3-Unnamed_36
Caption: 1B. The y axis represents a curated list of hematopoietic lineage-specific gene sets (see **Table S3**)  Table S3. Gene sets from previous studies relevant to hematopoiesis, related to Figure 1
Genes (35): ADA, ADAMTS3, ANK1, ARHGEF1, ARHGEF12, ARSG, ATP5IF1, C12orf75, CCR3, CD99, CDC25C, CDK9, CEBPD, DHRS3, ELK3, EXO1, F13A1, FFAR3, GLRX, JCHAIN, JUP, KIF4A, LAPTM4B, LAT2, MCM2, NDC80, OSCP1, PCDH9, PTK2, PXK, SLC12A9, SLC45A3, STK17B, TENT5A, ZFP36L1

Column: mmc4.xlsx-Supplemental_Table3-Unnamed_37
Caption: 1B. The y axis represents a curated list of hematopoietic lineage-specific gene sets (see **Table S3**)  Table S3. Gene sets from previous studies relevant to hematopoiesis, related to Figure 1
Genes (34): AHDC1, ALOX5AP, ANGPT2, ARL6IP5, BATF3, CCR3, CD93, CDCA3, CES1, COL14A1, COLGALT2, CORO1A, CXCL1, CYB5R5, ERVFRD-1, FECH, GLIPR1, HBD, HGF, ITGA2B, KIF2C, MAPKAPK3, MPL, PAIP1, PIK3AP1, PLA2G5, PLIN2, PLK2, RUFY1, SEMA3C, SLC49A3, SPTSSB, TCF4, TIPIN

Column: mmc4.xlsx-Supplemental_Table3-Unnamed_38
Caption: 1B. The y axis represents a curated list of hematopoietic lineage-specific gene sets (see **Table S3**)  Table S3. Gene sets from previous studies relevant to hematopoiesis, related to Figure 1
Genes (36): ANKRD44, ART3, CCR4, CD2, CDC14B, CDK20, CXCL5, DSCC1, DUSP10, FCER1A, FPR1, GAL, GINS2, GPR155, GRSF1, GSTM3, HJURP, HPS4, IL6R, ITGB5, KBTBD11, LMNA, LSP1, MGST1, NAP1L1, NFIA, RANGAP1, RASD1, RILP, RYR3, SDF2L1, SH3TC1, SLC5A5, TTC39B, TUBB1, ZCCHC7

Column: mmc4.xlsx-Supplemental_Table3-Unnamed_39
Caption: 1B. The y axis represents a curated list of hematopoietic lineage-specific gene sets (see **Table S3**)  Table S3. Gene sets from previous studies relevant to hematopoiesis, related to Figure 1
Genes (36): ASAP2, ATMIN, ATP6V1A, BLM, C1QTNF4, CD80, CENPH, EDEM2, EMCN, EPHB4, EPHB6, FBP1, FECH, FPR2, GAD1, HAL, IL2RA, IL4, MICAL2, MPC2, MS4A7, NCAPD2, NEK2, NME8, PAQR8, PLA2G5, PLAC8, PRC1, RAMP1, RIC3, SLC2A14, SLC8A1, TSC22D1, TTC27, TYROBP, UMODL1

Column: mmc4.xlsx-Supplemental_Table3-Unnamed_40
Caption: 1B. The y axis represents a curated list of hematopoietic lineage-specific gene sets (see **Table S3**)  Table S3. Gene sets from previous studies relevant to hematopoiesis, related to Figure 1
Genes (37): ABCA10, ACSM3, AGPAT2, ASPM, ATL3, AVP, BTG2, CASP8AP2, CCL1, CD19, CEBPA, CLEC12A, CSF2RB, CYTH4, DIAPH2, DLGAP5, DTWD2, DYRK2, EIF4EBP1, EMP3, FBXO7, FCER1G, FCRL1, FKBP1A, GOLT1A, GPR161, IMPA2, KLF4, LYN, MRPS35, NOXA1, PKMYT1, PNMT, PPT2, REXO2, TC2N, UMODL1

Column: mmc4.xlsx-Supplemental_Table3-Unnamed_41
Caption: 1B. The y axis represents a curated list of hematopoietic lineage-specific gene sets (see **Table S3**)  Table S3. Gene sets from previous studies relevant to hematopoiesis, related to Figure 1
Genes (34): AFAP1, ALAD, ARL17B, ATP1A1, BACH2, C6orf141, CCNB2, CDCA2, CDH18, CDK1, CELSR1, CYP4F22, CYSLTR1, DNAJA4, GNAQ, KBTBD3, LIME1, MBOAT2, MYC, OSBPL11, PDE4A, PHGDH, PLAC8, PRSS57, RPL9, S100A6, SH2D2A, SIGLEC8, SP140, TICAM2, TMEM106C, USP1, VIRMA, ZG16B

Column: mmc4.xlsx-Supplemental_Table3-Unnamed_42
Caption: 1B. The y axis represents a curated list of hematopoietic lineage-specific gene sets (see **Table S3**)  Table S3. Gene sets from previous studies relevant to hematopoiesis, related to Figure 1
Genes (33): ABLIM1, AMOT, APOL4, ATP1B3, C1QTNF4, CAT, CD47, CDCA2, CDCA8, CLSPN, CORO1A, ETS1, GPR135, IFITM2, IKZF2, IL3RA, KCNAB3, LDB1, LGMN, LPXN, MEF2D, MMP11, NT5M, PLTP, RYR3, SH3BGRL3, SH3TC1, SIGLEC10, SPESP1, ST6GAL2, TCF19, THBS4, UCHL1

Column: mmc4.xlsx-Supplemental_Table3-Unnamed_43
Caption: 1B. The y axis represents a curated list of hematopoietic lineage-specific gene sets (see **Table S3**)  Table S3. Gene sets from previous studies relevant to hematopoiesis, related to Figure 1
Genes (34): ARL6IP1, ATF3, ATP2A2, C8orf82, CKAP2L, CTDSPL, ECT2, GNG11, HECA, IL13RA1, KCNA5, KDM8, MAPKAPK2, MTSS1, NCF1, NEDD4L, NMT2, NUSAP1, PDE7A, PLXDC2, POLA1, PP2D1, RGCC, S100A8, SCPEP1, SDCBP2, SLC19A1, SLC38A5, STRADB, TPSB2, TRAF3IP3, UGT3A2, VPS45, ZMYM2

Column: mmc4.xlsx-Supplemental_Table3-Unnamed_44
Caption: 1B. The y axis represents a curated list of hematopoietic lineage-specific gene sets (see **Table S3**)  Table S3. Gene sets from previous studies relevant to hematopoiesis, related to Figure 1
Genes (33): ABHD4, AHNAK2, ALDH1A1, ATP2A3, CCN2, CDH7, CHAF1B, COL5A1, CTNS, FOSL2, GIMAP4, H2BC21, KIF23, LDLRAD2, LILRB4, LIPG, LRP3, P2RY13, PNMT, PRSS57, RAP1B, SACK1D, SASH3, SEMA3C, SIGLEC10, SPC25, SPHK1, TMOD1, TOB1, TUBB2A, VAMP1, ZNF14, ZNF778

Column: mmc4.xlsx-Supplemental_Table3-Unnamed_45
Caption: 1B. The y axis represents a curated list of hematopoietic lineage-specific gene sets (see **Table S3**)  Table S3. Gene sets from previous studies relevant to hematopoiesis, related to Figure 1
Genes (36): AKAP12, ANXA1, ATP5F1A, BRIP1, COL5A1, DNM3, DSTN, DTX1, ELN, EXD3, FGR, FNDC3B, GDPD1, HDAC7, HDC, HERPUD1, HMMR, KLRG2, LGMN, LILRA4, MEIS1, MMRN1, NCF4, NUF2, P2RX5, PBXIP1, PLXNB2, PPP2R5B, RAB11A, RFC4, RHOH, SLC39A8, SLC44A1, SNAP23, TLR4, ZNF519

Column: mmc4.xlsx-Supplemental_Table3-Unnamed_46
Caption: 1B. The y axis represents a curated list of hematopoietic lineage-specific gene sets (see **Table S3**)  Table S3. Gene sets from previous studies relevant to hematopoiesis, related to Figure 1
Genes (33): ATP5F1B, AURKA, BUB1, CAV2, CD164, CD79A, CD79B, CDKN3, E2F8, GATA2, HBEGF, ICAM4, IL17D, IL24, ILF2, ITGB7, LIG4, MED12L, MFSD2B, MYL4, NOG, PRKCD, S100A6, SEC61A2, SLC22A15, SLC22A4, SLC25A15, SMG6, SOCS1, TEF, TIMP3, TMEM200A, TNNI2

Column: mmc4.xlsx-Supplemental_Table3-Unnamed_47
Caption: 1B. The y axis represents a curated list of hematopoietic lineage-specific gene sets (see **Table S3**)  Table S3. Gene sets from previous studies relevant to hematopoiesis, related to Figure 1
Genes (33): ABHD4, ANLN, ATP5F1C, CD53, CLEC7A, DYTN, ERN1, ERO1B, FGR, GATA1, GATA3, GCSAML, GPR183, HBB, HBD, HDAC7, HMGB1, IQGAP3, MARVELD3, MCM10, P2RX5, PDZD8, PSRC1, RCOR3, RGCC, RIC1, RNF175, SAMHD1, SERPINB8, SLC43A2, SLC48A1, SLFN5, TRAPPC14

Column: mmc4.xlsx-Supplemental_Table3-Unnamed_48
Caption: 1B. The y axis represents a curated list of hematopoietic lineage-specific gene sets (see **Table S3**)  Table S3. Gene sets from previous studies relevant to hematopoiesis, related to Figure 1
Genes (30): ANLN, ASF1B, ATP5PB, CAPRIN2, CD79B, CKAP2L, CYP2D7, ERLIN1, FUT4, G0S2, GTF2I, HBQ1, JMJD6, KCTD12, LILRB4, MACROH2A1, MAN2B1, MBD3, MITF, NEGR1, OXER1, PAX5, PDE3A, PKM, PTAFR, PTK2, SLC12A2, SYNGR1, TLE1, TMEM125

Column: mmc4.xlsx-Supplemental_Table3-Unnamed_49
Caption: 1B. The y axis represents a curated list of hematopoietic lineage-specific gene sets (see **Table S3**)  Table S3. Gene sets from previous studies relevant to hematopoiesis, related to Figure 1
Genes (34): A4GALT, ACTR3, ADA, AKAP19, ATP5PD, B4GALT5, BCL6, BST1, BUB3, C16orf54, CCDC149, CCR3, CERKL, CHN2, CITED4, FAM107B, GATA1, GCSAM, LBR, LPCAT3, LSP1, MLXIP, NLK, OPN3, PLEK, PRKCH, PRSS23, RAPGEF5, SAMHD1, SKA3, SMIM10, STK17B, TLN2, TMEM14C

Column: mmc4.xlsx-Supplemental_Table3-Unnamed_50
Caption: 1B. The y axis represents a curated list of hematopoietic lineage-specific gene sets (see **Table S3**)  Table S3. Gene sets from previous studies relevant to hematopoiesis, related to Figure 1
Genes (34): ACTR2, APOBEC3B, ATP5IF1, ATP5ME, BDH1, CKAP5, CTTNBP2, ERAP2, FCER1G, FSIP2, HLA-DOB, ICAM3, KIF22, MARCKSL1, MEF2A, NFIA, PAM, PKIG, PLK3, PLSCR4, PREX2, PTGS1, RAB32, RACK1, RMI2, RNF130, SCML1, SLC29A1, SLC2A10, SLC35H1, SLC75A1, SPRN, SRGN, WDR97

Column: mmc4.xlsx-Supplemental_Table3-Unnamed_51
Caption: 1B. The y axis represents a curated list of hematopoietic lineage-specific gene sets (see **Table S3**)  Table S3. Gene sets from previous studies relevant to hematopoiesis, related to Figure 1
Genes (35): ADGRE2, ATP5MF, CAVIN2, CD59, CENPE, CSF3R, DGKZ, DNAJA4, FAM111B, GLUL, GPLD1, GTSE1, GYG2, HCST, HLA-DRA, IGLL1, ITGB7, JAML, KALRN, KIF14, MGST1, MINPP1, MMP25, MTSS1, NDFIP2, NIBAN3, NRM, RASSF8, RETREG1, SERPINB1, SIGLEC8, THAP9, THBS1, UBASH3A, VWA5A

Column: mmc4.xlsx-Supplemental_Table3-Unnamed_52
Caption: 1B. The y axis represents a curated list of hematopoietic lineage-specific gene sets (see **Table S3**)  Table S3. Gene sets from previous studies relevant to hematopoiesis, related to Figure 1
Genes (32): ATP6V0C, ATP8B4, CA3, CALR, CBX6, CPM, CTCF, DTX4, GIMAP6, GP9, HAGH, KCNE5, KCNJ14, KIF23, LCK, LPCAT3, MAP1B, MTSS2, MYLK, PIK3IP1, PRKCB, PRR19, RAB37, SERPINB2, SIGLEC1, SLC44A1, SPTBN2, SSPN, TFRC, THOP1, VPREB1, ZNF385D

Column: mmc4.xlsx-Supplemental_Table3-Unnamed_53
Caption: 1B. The y axis represents a curated list of hematopoietic lineage-specific gene sets (see **Table S3**)  Table S3. Gene sets from previous studies relevant to hematopoiesis, related to Figure 1
Genes (34): ADA, ADAMDEC1, APLP2, ASPSCR1, AXL, CCNF, CXCR2, EBF1, EMP3, ERCC6L, ETS1, F2RL1, FHL2, HBS1L, HMBS, LDB1, LFNG, LILRB3, LIMS1, NEK2, PF4V1, PGBD4, PHF3, PIK3CB, PLD4, RING1, RPS24, S100A9, SLC24A3, SLCO5A1, SULF2, TMEM81, TTC39C, ZC3H8

Column: mmc4.xlsx-Supplemental_Table3-Unnamed_54
Caption: 1B. The y axis represents a curated list of hematopoietic lineage-specific gene sets (see **Table S3**)  Table S3. Gene sets from previous studies relevant to hematopoiesis, related to Figure 1
Genes (31): AGAP3, ALAD, AOAH, BASP1, BBC3, BLK, CTTNBP2NL, DLGAP2, EMID1, G2E3, HDAC4, HGD, HPGD, IL17F, IL3RA, ITFG1, MPPED2, PLD1, PRR11, PTPRJ, RHOU, S100A8, SLC44A1, STXBP6, TENT5A, TFRC, TLR7, TMEM140, TMEM243, UBAC1, ZNF678

Column: mmc4.xlsx-Supplemental_Table3-Unnamed_55
Caption: 1B. The y axis represents a curated list of hematopoietic lineage-specific gene sets (see **Table S3**)  Table S3. Gene sets from previous studies relevant to hematopoiesis, related to Figure 1
Genes (31): ARHGEF40, BCAP31, CD79A, CD96, CDC25B, CPM, DHRS11, EPSTI1, ERCC5, ERMP1, FCAR, GAS2L3, H1-0, HBD, HRH2, IL18R1, JAML, KIAA0930, KLHL27, MPIG6B, MYZAP, MZB1, PIF1, RGS2, RPS13, RSU1, S100A4, SETD7, SPTA1, ZNF185, ZNF707

Column: mmc4.xlsx-Supplemental_Table3-Unnamed_56
Caption: 1B. The y axis represents a curated list of hematopoietic lineage-specific gene sets (see **Table S3**)  Table S3. Gene sets from previous studies relevant to hematopoiesis, related to Figure 1
Genes (31): ADAM32, ARPP21, BCL2L13, CASP3, CBX5, CC2D2A, CCDC141, CD300C, CTSF, CYSLTR2, DEPDC1B, DEPTOR, EEF2, FCER1G, GPR34, HBB, IGFLR1, MX1, NFIA, NPR3, PLXND1, PRKAR2B, RFLNB, SLC2A5, SLC2A6, STRADB, UROD, XCR1, ZNF114, ZNF446, ZNF84

Column: mmc4.xlsx-Supplemental_Table3-Unnamed_57
Caption: 1B. The y axis represents a curated list of hematopoietic lineage-specific gene sets (see **Table S3**)  Table S3. Gene sets from previous studies relevant to hematopoiesis, related to Figure 1
Genes (32): AKAP8, BID, CCDC121, CCDC124, CENPA, CLCN4, CLEC4A, CLMB, CMTM5, CXCR2, DTX3L, FCER1A, GNG10, GPR171, GPR84, HDAC7, IGF2BP2, ITPRIPL2, LY75, MARCKSL1, MGAT3, NPTN, PNMA8B, PRDX2, QSOX1, ROBO1, RRP9, S100A9, SLC17A9, SLC37A3, SPAG5, TOP2A
